Paper: PMC12088758
Source: Rummagene, which extracts columns of genes from supplementary tables. Genes are given as human symbols even where the study used another organism, and not in the table's order.

Column: mmc1.docx-2-Target; mmc1.docx-2-Ensembl; mmc1.docx-6-Target; mmc1.docx-12-Exposure
Genes (6): CETP, DGAT2, ELOVL4, HMGCR, LPL, PPARA
